Paper: PMC10807646
Source: Rummagene, which extracts columns of genes from supplementary tables. Genes are given as human symbols even where the study used another organism, and not in the table's order.

Column: CAM4-13-e6848.nxml-TABLE_1-GENE
Genes (6): GABARAPL1 MAP3K14 STMN1 CREB3 CPEB1 GALNT14
